Source: Rummagene, which extracts columns of genes from supplementary tables. Genes are given as human symbols even where the study used another organism, and not in the table's order.

Genes (42): CXCL10, CCL19, CCL27, CCL4L2, CCL16, CCL3L1, CXCL1, CCL13, CCL25, CCL28, CCL15, CCL22, CCL20, CCL3L3, CCL11, CCL4L1, CXCL14, CCL5, CXCL11, CCL17, CXCL9, CXCL13, CCL26, CCL4, CCL21, CCL23, CCL1, CCL14, CXCL8, CXCL16, CCL18, CXCL12, CXCL5, CCL8, CCL3, CCL24, CCL7, CXCL17, CXCL3, CXCL2, CCL2, CXCL6
Column: fonc-07-00061.nxml--Chemokine
Caption: IL-BCG-treated tumors (Table 1). Among them, chemokines CXCL9, CXCL10, CXCL11 for CXCR3 (CD183), and CCL**2**  Expression levels of cytokines in bacille Calmette–Guérin injected and uninjected melanoma tissuesGMCSFIFNαIFNβIFNγIL-1AIL-1BIL-1F10IL-2IL-3IL-4IL-5IL-6IL-6STIL-7IL-8 (CCL8)IL-9IL-10IL-11IL-12BIL-13IL-14IL-15IL-16IL-17AIL-17BIL-17CIL-17DIL-17FIL-18IL-18BPIL-19IL-20IL-21IL-21-AS1IL-22IL-23AIL-24IL-25IL-26IL-27IL-28IL-29IL-31IL-32IL-33IL-34IL-36AIL-36BIL-36GIL-37TGFβ1TGFβ2TGFβ3TNFαTNFβ

Genes (28): CSF2, IL27, IL1A, IL34, IL17A, IL23A, IL26, IL22, IL10, IL17C, IL17B, IL4, IL7, IL3, IL15, IL13, IL31, IL17D, IL5, IL17F, IL6, IL37, IL9, IFNL1, IL11, IL18, IL2, IL12B
Column: fonc-07-00061.nxml--Cytokine_name

Paper: PMC5380679
